Paper: PMC9946169
Gene lists read by software from the paper's tables and supplementary files (Rummagene). Names were converted to human gene symbols, whatever the organism studied; row order is not kept.

Column: hcg-16-e003716-s002.xlsx-Supplemental_Table_III-Supplemental_Table_III_Summary_of_variant-level_annotations; hcg-16-e003716-s002.xlsx-Supplemental_Table_VII-Supplemental_Table_VII_Summary_of_candidate_genes; hcg-16-e003716-s002.xlsx-Supplemental_Table_XIV-Supplemental_Table_XIV_GWAS-PW_results_for_LVMWT_and_SBP_summary_statistics; hcg-16-e003716-s002.xlsx-Supplemental_Table_XV-Supplemental_Table_XV_GWAS-PW_results_for_LVMWT_and_HCM_summary_statistics
Genes (19): ALPK3, CDKN1A, EFEMP1, FHOD3, FNDC3B, GSC, HLF, MAP3K14, MAPRE2, MITF, MYO18B, PROX1, PTK2, PXN, RAPSN, SMARCB1, SYNPO2L, TFEB, XPO7

Column: hcg-16-e003716-s002.xlsx-Supplemental_Table_IV-Supplemental_Table_IV_Lookup_of_the_WT_GWAS_lead_variants_and_their_proxies_LD_0_8_in_Phenoscanner_v2
Genes (10): ALPK3, EFEMP1, FNDC3B, MAP3K14, MITF, MYO18B, PTK2, RAPSN, SYNPO2L, TFEB

Column: hcg-16-e003716-s002.xlsx-Supplemental_Table_V-Supplemental_Table_V_Lookup_of_the_WT_GWAS_lead_variants_and_their_proxies_LD_0_8_in_GWAS_Catalog
Genes (14): ALPK3, CDKN1A, FHOD3, FNDC3B, MAP3K14, MAPRE2, MITF, MYO18B, PTK2, PXN, RAPSN, SMARCB1, SYNPO2L, XPO7

Column: hcg-16-e003716-s002.xlsx-Supplemental_Table_VII-Unnamed_4
Genes (76): AGAP5, AGBL2, AGO2, ALPK3, C1QTNF4, CAMK2G, CDKN1A, CELF1, CHCHD1, CHCHD10, CHRAC1, CRHR1, DBF4B, DDB2, DENND3, DERL3, DOK2, EFEMP1, ELP2, FAM180B, FHOD3, FMNL1, FNBP4, FNDC3B, GCN1, GFAP, GOSR2, GSC, HLF, KANSL1, KBTBD4, MADD, MAP3K14, MAPRE2, MAPT, MITF, MMP11, MTCH2, MTSS1, MYBPC3, MYO18B, MYOZ1, NDST2, NDUFS3, NMB, NPM2, NUP160, PDE3A, PLEKHM1, POFUT4, PROX1, PSMC3, PTK2, PTPMT1, PXN, RAPSN, RPLP0, SEC11A, SEC24C, SLC39A13, SLC39A6, SLC45A4, SMARCB1, SPI1, SPPL2C, STH, SYNPO2L, TFEB, VPREB3, WDR73, WNT3, XPO7, ZNF592, ZNF70, ZSCAN2, ZSWIM8

Column: hcg-16-e003716-s002.xlsx-Supplemental_Table_X-Supplemental_Table_X_Phenome-wide_association_studies_of_WT_loci
Genes (6): CDKN1A, FNDC3B, MAP3K14, PXN, RAPSN, SYNPO2L
